Paper: PMC2718065
Source: Rummagene, which extracts columns of genes from supplementary tables. Genes are given as human symbols even where the study used another organism, and not in the table's order.

Column: nihms-115936.nxml--Transcript
Caption: and probe sequences, accession number, and pertinent information for each assay are listed in **Table 1**  Probes and primers for real-time quantitative RT-PCR assays18S rRNAS100A4S100A6S100A7S100A9S100A10S100A11Snail
Genes (6): S100A10, S100A11, S100A4, S100A6, S100A7, S100A9
